Paper: PMC8980742
Source: Rummagene, which extracts columns of genes from supplementary tables. Genes are given as human symbols even where the study used another organism, and not in the table's order.

Column: fgene-13-828238.nxml--circRNA
Caption: (Figure 7). S and ΔG of circRNA-miRNA pairs in co-expression network are shown in **Table 2**  Single-legs-pair match scores and free energy of double strand formation of circRNA-miRNA pairs in circRNA/lncRNA-miRNA-mRNA networkRGS12ZFHX3CGNL1DOCK1FN1ITGADTET2ERBB2ZNF516GLIS2EMILIN2RGL3TMEM132C
Genes (13): CGNL1 DOCK1 EMILIN2 ERBB2 FN1 GLIS2 ITGAD RGL3 RGS12 TET2 TMEM132C ZFHX3 ZNF516
